Paper: PMC5042406 (part 3 of 5)
Source: Rummagene, which extracts columns of genes from supplementary tables. Genes are given as human symbols even where the study used another organism, and not in the table's order.

Column: pone.0163318.s003.xlsx-Day_2_DEX_DEGs_Complete_List-Unnamed_7
Genes (1041): AADAC, AARS1, ABCA10, ABCA8, ABCA9, ABCC9, ABHD8, ABL1, ACER2, ACKR3, ACKR4, ACVR2B, ADAM12, ADAM23, ADAMTS10, ADAMTS14, ADAMTS6, ADCY4, ADCY7, ADGRB2, ADGRD1, ADGRG1, ADM2, ADORA1, ADORA2B, ADRA2B, AFAP1, AFF2, AHR, AJUBA, AK4, AKR1B1, ALDH1A2, ALDH1L2, ALDH8A1, AMOT, AMZ1, ANGPTL2, ANGPTL4, ANKRD11, ANKRD29, ANKRD37, ANKZF1, ANO7, ANXA3, AP3B2, APBA2, APCDD1L, APLN, APLP1, ARAP3, ARHGAP20, ARHGAP26, ARHGAP28, ARHGAP32, ARHGAP33, ARHGAP4, ARHGEF2, ARK2C, ARL4C, ARL5B, ARRDC3, ARSI, ASAH2B, ASB1, ASNS, ASPHD2, ASS1, ATF4, ATF5, ATG9B, ATP2A3, ATP6V1E2, ATP7A, ATXN1, AVPI1, AXL, AZIN2, B4GALNT4, B4GALT1, BACH1, BACH2, BAG2, BCAT1, BCL3, BCL7A, BDKRB1, BDKRB2, BDNF, BEND7, BHLHE40, BICC1, BIN1, BLTP3A, BMF, BMP6, BMPER, BNC2, BNIP3, BPIFB4, BRCA2, BRINP1, BRPF3, BRSK1, BTBD19, C10orf90, C14orf132, C17orf100, C17orf107, C17orf58, C18orf32, C19orf38, C1GALT1, C9orf50, CA5B, CA9, CABLES2, CACNA2D2, CACNB4, CADM4, CAMK4, CAMKK1, CAMTA1, CAP2, CARHSP1, CARS1, CAVIN3, CAVIN4, CBARP, CBLN3, CCDC138, CCDC171, CCDC30, CCDC40, CCDC74A, CCDC74B, CCDC80, CCL11, CCL2, CCL28, CCN4, CCN5, CCPG1, CCSAP, CD14, CD55, CD70, CDH11, CDH2, CDH24, CDK14, CDKN1A, CEACAM19, CEBPG, CES4A, CFAP119, CFAP44, CFAP53, CFAP96, CFB, CFI, CH25H, CHAC1, CHDH, CHIC2, CHRD, CHRDL2, CHSY1, CIART, CIB2, CILP2, CIMAP1B, CLCF1, CLCN4, CLGN, CLIC3, CLIP1, CLMB, CLSTN3, CMKLR2, CMPK2, CNTN3, COL14A1, COL15A1, COL16A1, COL1A1, COL1A2, COL2A1, COL3A1, COL4A4, COL5A1, COL5A2, COL7A1, COLEC12, COLQ, CORO2B, COX19, COXFA4L2, CPA4, CPAMD8, CPE, CPXM1, CPXM2, CPZ, CRABP2, CRACD, CREB3L1, CREB5, CRY2, CSPG4, CSRNP1, CSRP2, CSTA, CTTNBP2, CTTNBP2NL, CTXN1, CXCL12, CXCL16, CXCL6, CYFIP2, CYP19A1, CYP24A1, CYTH2, DAAM1, DAB2, DAB2IP, DACT1, DAPK1, DBP, DCAF12L2, DCBLD1, DCHS1, DCHS2, DDIT3, DDIT4, DDIT4L, DENND1B, DENND5B, DENND6B, DHRS13, DHX32, DHX40, DIRAS3, DLG3, DLGAP1, DMGDH, DNAJC12, DNM1, DOK3, DPP4, DPYSL3, DPYSL4, DRAM1, DRC10, DRC3, DTNB, DTWD1, DXO, DYRK2, DZIP1L, E2F7, EBF4, ECEL1, ECM2, EDA2R, EEIG1, EFCAB11, EFEMP1, EFHC1, EGFL6, EGFL7, EGLN1, EGR2, EIF4EBP1, EIF4EBP3, ELFN1, ELL, ELMO3, ELN, ENO1, ENO2, ENOX1, ENPP2, EPHA2, EPHB2, EPHB3, EPHB4, EPS8L2, EPSTI1, ERG, ERN1, EVA1A, FAIM2, FAM107B, FAM110B, FAM162A, FAM167A, FAM171A2, FAM20A, FAM227A, FAM227B, FAM229A, FANK1, FBLN7, FBN1, FBXO25, FBXO36, FBXO44, FBXO5, FER1L6, FGF18, FGF2, FGF9, FHL2, FHOD3, FIBIN, FJX1, FLNC, FLRT1, FLRT2, FLRT3, FMNL1, FNDC1, FOXD1, FOXO3B, FOXO4, FOXP1, FOXQ1, FRMPD1, FRMPD4, FUT8, FZD2, FZD7, GAB2, GABRE, GADD45G, GALNT12, GALNT13, GALNT18, GAPDH, GAS1, GAS7, GATA6, GDF10, GDF15, GDF6, GDNF, GDPD3, GEM, GFPT2, GJA1, GJC2, GJD3, GK, GLDN, GLI1, GLI3, GLT8D2, GNB3, GNPTAB, GOLGA8A, GOLGA8R, GPC2, GPC6, GPR146, GPR157, GPR158, GPR161, GPT2, GPX8, GRHL1, GRIA3, GRPEL2, GSDMB, GSTM3, GTF2IRD2B, GTPBP2, GXYLT2, H1-0, H2AC11, H2AC6, H2AC7, H2BC12, H2BC5, H4C12, H4C8, HAS2, HAUS7, HBEGF, HEG1, HERPUD1, HES1, HGF, HHAT, HIF1A, HILPDA, HINT3, HIVEP2, HMBOX1, HMCN1, HMOX1, HOMER1, HOMER2, HOXA3, HOXB3, HOXC4, HR, HRH1, HSPA13, HUNK, HYI, IARS1, ID2, IER3, IER5L, IFRD1, IFT22, IFT88, IGF1, IGF1R, IGF2, IGSF3, IL11, IL1R1, IL1RAP, IL20RB, IL21R, IL33, IL36R, IL4R, IL6, IL7, INA, INHBE, INSYN2A, INSYN2B, IPMK, IQCJ-SCHIP1, IQCN, IRF1, IRF7, ISYNA1, ITGA11, ITGB3BP, ITGB4, ITIH5, JAM2, JMY, JUNB, KCNC3, KCND2, KCND3, KCNE3, KCNE4, KCNG1, KCNH1, KCNJ15, KCNK15, KCNK2, KCNMA1, KCNMB4, KCTD16, KDM3A, KDM5B, KDM6B, KIAA1549, KIAA1549L, KIAA1958, KIF26B, KIF27, KIFC3, KIRREL3, KLC4, KLF10, KLF11, KLF4, KLHDC7B, KLHL17, KLHL5, KRT18, KRT7, KRT8, KRT81, KSR1, LACC1, LAMA1, LAMB2, LANCL2, LARP6, LCNL1, LGI2, LGR4, LIF, LIMA1, LIMS1, LIN7B, LIPC, LIPG, LMO4, LONP1, LOXL2, LOXL3, LPCAT2, LRP1, LRRC15, LRRC17, LRRC32, LRRC37A3, LRRC73, LRRC75B, LRTOMT, LSP1, LTB4R2, LTBP2, LURAP1L, LXN, LZTFL1, MAGED2, MAMDC4, MAP1LC3C, MAP3K1, MAPK11, MAPK13, MAPK7, MAPK8IP1, MARCHF3, MASP1, MB21D2, MBOAT7, MBTD1, MCF2L, MCM7, MDK, MEGF6, MEST, METRNL, MFAP2, MFAP4, MICAL2, MINAR1, MKX, MMP16, MMP2, MN1, MNMIP1, MOCOS, MOV10L1, MSANTD3, MSC, MTHFD1L, MTHFD2, MTUS1, MUC1, MXI1, MYL6B, MYO15A, MYO18A, MYO1B, MYOCD, MYOM2, N4BP2, NAALADL2, NAB1, NANOS3, NAV1, NBEA, NBPF1, NBPF10, NBPF11, NCALD, NCAM2, NCOR2, NDNF, NEDD4L, NEK11, NEK7, NEMP2, NFATC1, NFATC4, NGF, NHSL3, NIM1K, NINJ1, NKAIN1, NMB, NMI, NOD1, NPAS2, NPIPA5, NPIPA7, NPIPB15, NPY4R2, NR1D1, NR1D2, NR3C1, NRBF2, NREP, NRG1, NSD2, NT5DC2, NTM, NTN4, NTNG1, NTRK3, NXN, NXPH4, NYNRIN, OBSCN, OCIAD2, OGFOD2, OLFM2, OLFML1, OSBPL3, OSMR, OTUD1, P2RX6, P3H2, P4HA1, P4HA2, P4HA3, PACSIN2, PACSIN3, PAFAH1B3, PALM, PAMR1, PANX2, PAPOLG, PAQR5, PARP8, PARPBP, PCDH1, PCDHAC2, PCDHGB7, PCK2, PCMTD1, PCSK5, PCSK6, PDE10A, PDE4C, PDE7B, PDGFA, PDGFRL, PDK1, PDK3, PDZD4, PEAR1, PEG10, PELI1, PELI2, PER2, PER3, PFKFB4, PFKP, PGK1, PGM2L1, PHF21A, PHGDH, PI16, PIEZO2, PIK3R2, PIM1, PIP5KL1, PITPNM3, PITX2, PKIA, PKM, PLAT, PLAU, PLAUR, PLEKHG1, PLIN2, PLK3, PLOD2, PLXNA1, PMAIP1, PMEPA1, PMS2, POC5, POLN, POPDC2, POSTN, POU6F1, PPFIA4, PPL, PPP1R36, PPP1R3C, PRAG1, PREX1, PRICKLE1, PRKCH, PRKG2, PRPH2, PRR15, PRR19, PRR29, PRSS12, PRSS27, PRSS53, PRTFDC1, PRTG, PRX, PSAT1, PSD, PSD3, PSG4, PSIP1, PTER, PTGES, PTGFRN, PTGIS, PTGS2, PTK7, PTP4A1, PTPN13, PTPRE, PTPRF, PTPRH, PTPRN, PTS, PTTG1IP, PURG, PVR, PXK, PYCR1, QPRT, RAB11FIP4, RAB27A, RAB33B, RAB36, RAB3B, RAB42, RAB43, RAET1G, RAI14, RAPGEFL1, RARA, RARRES1, RARRES2, RASD2, RASGRP1, RASSF5, RBM14-RBM4, RBM47, RBPMS2, RCC2, RDH10, RELB, RELL1, REN, RFLNB, RGS11, RHBDD2, RHCE, RHOF, RHOU, RHPN2, RIMS3, RIN3, RIPK3, RNASEK, RNF122, RNF180, RNF2, RNF212, RNF24, ROBO1, ROGDI, RORA, RPS6KA1, RPS6KA6, RSPH9, RTN4RL2, RTP4, RUNX1, RUNX1T1, RUNX2, RWDD2A, S100A10, S1PR1, SACK1G, SALL2, SALL4, SAMD14, SAXO4, SAXO6, SCAI, SCAMP5, SCG2, SCMH1, SCN8A, SCRG1, SEC14L2, SEL1L3, SEMA3C, SEMA3D, SEMA4D, SEMA5A, SEPTIN11, SEPTIN5, SEPTIN6, SERAC1, SERP2, SERPINE1, SERPINE2, SESN2, SFRP1, SFRP2, SFRP4, SGK1, SGPL1, SH2B2, SH2B3, SH2D4A, SH3TC1, SHANK1, SHANK2, SHB, SHC2, SHISAL1, SHMT2, SIAH2, SIPA1L2, SIX1, SIX4, SLC12A8, SLC13A3, SLC16A3, SLC1A3, SLC1A4, SLC1A5, SLC22A15, SLC22A3, SLC25A14, SLC26A11, SLC29A4, SLC2A3, SLC2A4RG, SLC2A5, SLC38A5, SLC39A10, SLC39A14, SLC3A2, SLC43A3, SLC4A3, SLC4A8, SLC6A8, SLC6A9, SLC7A1, SLC7A11, SLC7A5, SLC9A7, SLC9B1, SLIT2, SLIT3, SMO, SMOX, SMPDL3A, SMURF2, SNAPC1, SNX18, SNX9, SOCS3, SOCS5, SORCS2, SOX9, SP4, SPAG4, SPATS2L, SPDL1, SPEF2, SPOCK2, SPON1, SPRN, SRGAP1, SST, ST3GAL5, ST3GAL6, ST6GALNAC3, STAB1, STAC, STAG3, STAMBPL1, STARD10, STARD13, STC2, STK17A, STK32B, STMN3, STXBP6, SUSD3, SYBU, SYN1, SYNE1, SYNGR1, SYNJ2, SYNPO, SYT15, SYTL3, TACSTD2, TAF5, TARS1, TBL1X, TBX19, TBX5, TCAF2, TCEA1, TCEAL7, TCP11L2, TEF, TENM2, TET1, TET2, TET3, TEX30, TFPI2, TGFB1, TGFB2, TGFBR1, TGM1, THAP2, THAP5, THBD, THBS2, THBS4, TIAM1, TLCD3A, TLL1, TMEM121, TMEM131L, TMEM132A, TMEM176B, TMEM240, TMEM25, TMEM255A, TMEM267, TMEM268, TMEM88, TMEM91, TMEM92, TNFAIP2, TNFAIP6, TNFRSF10D, TNFRSF12A, TNFRSF25, TNFSF10, TNFSF9, TNIK, TNNT3, TNS4, TNXB, TPBG, TPD52L1, TPI1, TPST1, TRH, TRIB1, TRIB3, TRIM39, TRMT10A, TRO, TRPS1, TRPV1, TSHZ2, TSHZ3, TSPAN11, TSPAN2, TSPAN5, TTC7A, TTYH3, TUBA4A, TUBB2B, TUBB3, TUBD1, TUFT1, TULP4, TXNDC5, TYW1B, TYW5, UBAP1L, UCHL1, UCN, UGCG, ULK1, UNC13D, UNC5B, USP54, VASH2, VCPKMT, VDR, VEGFA, VIPR2, VLDLR, VMO1, VSTM4, VWA1, WARS1, WDFY2, WDR90, WNT2, WNT2B, WNT3, WNT4, WNT9A, XAF1, XBP1, XPOT, YARS1, YJEFN3, YPEL4, ZDHHC14, ZFPM1, ZFPM2, ZHX2, ZMAT4, ZMYND15, ZNF14, ZNF250, ZNF281, ZNF292, ZNF350, ZNF426, ZNF460, ZNF461, ZNF469, ZNF521, ZNF555, ZNF559, ZNF567, ZNF569, ZNF610, ZNF627, ZNF667, ZNF701, ZNF773, ZNF853, ZNG1E, ZP3, ZSCAN2, ZSCAN31, ZSWIM4, ZSWIM5

Column: pone.0163318.s003.xlsx-Day_4_DEX_DEGs_Complete_List-DAY_4_Up-regulated_Gene_List_-_DEX
Genes (1155): A2M, AACS, ABCA3, ABCC2, ABCD1, ABCD2, ABCG1, ABHD15, ABHD3, ABHD5, ABLIM2, ABLIM3, ACACB, ACADS, ACADSB, ACADVL, ACAN, ACAP3, ACAT2, ACER2, ACER3, ACHE, ACKR2, ACO1, ACO2, ACOT1, ACOT2, ACOT4, ACOT9, ACSF2, ACSL1, ACSL5, ACSM5, ACSS2, ACTG2, ACTN3, ACVR1C, ACVRL1, ACY1, ADAM32, ADAMTS1, ADAMTS15, ADAMTS2, ADAMTS4, ADAMTS9, ADAMTSL4, ADCY6, ADGRE5, ADGRL1, ADH1B, ADH1C, ADHFE1, ADIPOQ, ADIRF, ADISSP, ADRA1B, ADRA2A, ADRA2C, AGFG2, AGMAT, AGPAT2, AGT, AIFM1, AIFM2, AK5, AKAP1, AKAP19, AKR1C1, AKR1C2, AKR1C3, ALAS1, ALDH1A1, ALDH1A3, ALDH1L1, ALDH4A1, ALDH6A1, ALDH9A1, ALG10, AMPH, ANG, ANGPT1, ANK3, ANKDD1A, ANKEF1, ANKRD33B, ANKRD35, ANKRD9, ANKS1A, ANO3, ANO4, ANO6, ANOS1, ANXA6, AOC2, AOC3, AOX1, APC, APCDD1, APOB, APOBEC3B, APOD, APOE, AQP1, AQP3, AQP7, AR, ARG2, ARHGAP18, ARHGEF26, ARL6IP5, ARMC12, ARMC8, ARRB1, ASPA, ASPNAT, ATOSA, ATP1B1, ATP5F1A, ATP5F1B, ATP5MC3, ATP5PB, ATP6V1B1, ATP8B3, ATP9A, ATXN7L1, AURKA, AVPR1A, AZGP1, BAG4, BAG5, BAIAP3, BANK1, BBOX1, BCAP31, BCAT2, BCKDHB, BCL2, BCL2L1, BCL2L2, BDH1, BHMT2, BIN3, BLCAP, BLVRB, BOLA3, BORCS6, BPHL, BRI3BP, BST1, BTG1, BTG2, BTN3A2, C12orf75, C14orf180, C19orf12, C1GALT1C1, C1QTNF1, C1orf226, C2CD2, C2orf72, C3orf70, C5AR1, CA2, CA3, CA5B, CABYR, CACHD1, CALCRL, CALM1, CAMK1, CAMKMT, CAPG, CASP1, CASP7, CASZ1, CAT, CAV1, CAV2, CAVIN2, CCBE1, CCDC107, CCDC121, CCDC69, CCDC78, CCDC85A, CCDC88A, CCNB1, CCND3, CCNH, CD163, CD302, CD36, CD46, CD82, CDC20, CDC42EP4, CDC45, CDH20, CDHR1, CDHR3, CDKN2C, CDO1, CDYL2, CEBPA, CENPP, CEP44, CFD, CFLAR, CHAC2, CHCHD10, CHCHD7, CHKA, CHL1, CHP1, CHRDL1, CHST2, CHST3, CHST7, CIDEC, CILP, CITED1, CITED4, CKB, CKMT1B, CKMT2, CLDN15, CLIC6, CLMN, CLPB, CLSTN2, CLTCL1, CLUH, CLYBL, CNKSR3, CNR1, CNTFR, CNTNAP4, COBLL1, COL23A1, COLEC11, COQ3, CORIN, CORO6, CORO7, COX14, COX7A1, COX7B, COXFA4, CPED1, CPM, CRACR2B, CRELD1, CRYAB, CRYBG1, CS, CSAD, CSF1, CSPG4, CTDSPL, CTSC, CTSS, CUTC, CX3CL1, CXCL1, CXCL14, CXCL5, CXCL8, CYB5A, CYB5R3, CYC1, CYCS, CYP4X1, CYP7B1, CYRIB, CYTH3, DAAM2, DBI, DCUN1D3, DCXR, DDIT4L, DDT, DENND11, DENND3, DGAT1, DGAT2, DGCR6, DHCR24, DHDDS, DHODH, DHRS11, DHTKD1, DIXDC1, DKK1, DLAT, DLD, DLL1, DMAC1, DMD, DNAJB4, DNER, DNMBP, DOCK11, DOCK8, DOLPP1, DPF3, DPM3, DPT, DRC12, DSEL, DTX1, DUSP1, DUSP3, DUSP4, DUSP6, E2F8, EBF1, EBP, ECHDC1, ECHDC3, EDEM2, EDN1, EDNRA, EDNRB, EEPD1, EFNA5, EFNB1, EGFLAM, EGR1, EGR3, EHHADH, EIF4EBP2, ELAC2, ELAPOR2, ELF1, ELOVL1, ELOVL3, ELOVL5, ELOVL6, EML2, EML6, ENDOD1, ENGASE, ENPP1, ENPP5, EPB41L3, EPHA4, EPHB6, EPHX1, EPN2, ERAP2, ERRFI1, ESPL1, ESRRA, ESYT1, ETFA, ETFB, ETFDH, ETV1, ETV3, EYA2, F10, F11R, F2R, FAAH, FABP4, FABP5, FADS1, FADS2, FADS3, FAHD2A, FAHD2B, FAIM, FAM149A, FAM185A, FAM199X, FAM241A, FAM53B, FAM89A, FAR2, FASN, FASTKD5, FAT4, FBN2, FBXL15, FBXL16, FBXO33, FCHO1, FCRLB, FDPS, FERMT1, FGD4, FGF13, FH, FHL1, FHOD1, FITM2, FKBP1A, FKBP5, FLVCR2, FMC1, FMO2, FN1, FN3K, FNDC4, FOXN2, FOXO1, FOXRED1, FPR1, FRMD4A, FRMD8, FRZB, FURIN, FXYD1, FZD4, FZD5, G0S2, GAL, GALNT15, GALNT17, GAREM1, GAS2L3, GBE1, GCDH, GCLC, GCSH, GFOD1, GGT5, GHR, GINS2, GIPR, GJA5, GLA, GLCCI1, GLI4, GLIS1, GLUD2, GLUL, GLYCTK, GMPR, GNG2, GPAM, GPAT2, GPAT3, GPATCH11, GPBAR1, GPC4, GPD1, GPD1L, GPR150, GPR63, GPRC5B, GPT, GPT2, GPX3, GREB1L, GRK3, GRK5, GSN, GYG2, GYPE, H2AJ, H2BC21, HAAO, HACD1, HACD2, HADH, HADHA, HADHB, HAPLN3, HCAR1, HCAR2, HEBP2, HECW1, HERC3, HES4, HIGD1A, HIPK2, HIVEP3, HK2, HLA-DMA, HMCES, HMCN2, HMGCR, HMGCS1, HMOX2, HOOK3, HOXC12, HOXC13, HP, HS3ST2, HS3ST3B1, HSD11B1, HSD17B1, HSD17B12, HSD17B4, HSD17B7, HSD3B7, HSDL2, HSPA12A, HSPA1B, HSPA2, HSPB1, HSPB7, HYAL1, ID4, IDH1, IDH2, IDI1, IFI6, IGFBP2, IHO1, IKZF2, IL16, IL17RC, IL17RE, IL33R, IL6R, IL7R, IMMT, IMPA1, IMPDH1, INAFM2, INF2, ING2, INHBB, INPP4B, INPP5K, INSIG1, IRAG1, IRAK2, IRAK3, ISOC1, ITGA10, ITGA6, ITGA7, ITGA9, ITGB8, ITIH1, ITIH3, ITIH5, ITPK1, ITPKC, IZUMO4, JAG1, JAK2, JARID2, JUP, KANK1, KAT2B, KAZN, KCNAB1, KCNB1, KCNIP2, KCNK3, KCNK6, KCNMB3, KCNS2, KIAA0040, KIF11, KIF5B, KIF7, KIFC2, KLB, KLF13, KLF15, KLF6, KLF8, KLHDC8B, L2HGDH, LAIR1, LAMA3, LAMB1, LARS2, LBH, LBHD1, LCORL, LDHD, LEP, LETM1, LFNG, LGALS12, LGI4, LIAS, LIPE, LMF1, LMO3, LMO7, LMOD1, LNPEP, LPCAT3, LPIN3, LPL, LRIG1, LRR1, LRRC4, LRRC8B, LRRN3, LRRN4CL, LSR, LSS, LVRN, LYPLAL1, LYRM7, LYSMD4, MACIR, MACROD2, MAF, MAN2A2, MANEA, MAOA, MAOB, MAP1LC3A, MAP2, MAP2K6, MAP7D1, MAPK10, MARK1, MARS2, MAST4, MATN2, MCAM, MCCC1, MCM5, MCRIP2, MCTP1, MDH1, ME3, MEF2C, MEGF9, MELK, MEMO1, MEOX2, MESP1, METTL3, MFGE8, MGAT3, MGAT5B, MGLL, MGST1, MGST3, MINDY1, MITF, MKNK2, MLX, MLXIPL, MLYCD, MMAB, MMACHC, MMD, MMP15, MMP19, MOB3B, MOB3C, MOCS1, MPC1, MPP3, MRAP, MRPL12, MRPL34, MRTFB, MSI2, MT1A, MT1X, MT2A, MTARC1, MTARC2, MTFP1, MTHFD1, MTMR10, MTMR11, MTMR12, MTMR4, MTSS1, MVD, MVK, MYCBP, MYCBP2, MYH11, MYH14, MYH3, MYLIP, MYLK, MYOM1, MYORG, MYZAP, NANP, NAPEPLD, NAPRT, NAV2, NAV3, NBEAL2, NDRG2, NDUFAB1, NDUFAF4, NDUFV1, NEDD9, NEFL, NEURL1B, NHSL2, NIPAL2, NKD1, NMUR1, NNAT, NNT, NOG, NOL3, NOTCH1, NOTCH3, NPR1, NPR3, NR1H3, NR2F1, NRCAM, NRN1, NRP2, NSDHL, NT5DC3, NT5E, NTRK2, NUBPL, NUDT13, NUDT16, NUDT7, NUDT8, NXPH3, OAS1, OASL, OLFML2A, OPRL1, OSBPL1A, OSGIN1, OSR2, OTUB2, OTUD3, OXCT1, PAG1, PAIP2B, PALLD, PALMD, PANK1, PAPLN, PAQR4, PARD3B, PARM1, PBK, PC, PCCA, PCDH7, PCDH9, PCK1, PCOLCE2, PCSK9, PCYT2, PDE12, PDE2A, PDE3B, PDE8B, PDHA1, PDK4, PDLIM1, PDP2, PDSS1, PDXK, PDZD2, PDZD7, PECR, PEMT, PENK, PER1, PFKFB3, PGAM5, PHLDA2, PHLDB1, PHOSPHO2, PIK3C2B, PIK3R1, PIM3, PISD, PKMYT1, PKN3, PKP2, PLA2G4A, PLAAT3, PLAAT5, PLAC9, PLAG1, PLCXD1, PLCXD2, PLCXD3, PLEKHA7, PLEKHG2, PLEKHG3, PLEKHG6, PLEKHH1, PLEKHO2, PLIN1, PLIN4, PLIN5, PLPP1, PLXNA4, PLXND1, PM20D1, PMEL, PMVK, PNPLA2, PNPLA3, POC1B, PODXL2, POLR1F, POLR3K, PPA1, PPARG, PPARGC1A, PPARGC1B, PPCDC, PPIF, PPIP5K1, PPM1B, PPM1J, PPM1K, PPP1R12B, PPP1R14A, PPP1R1A, PPP1R1B, PPP1R21, PPP2R1B, PPP2R5A, PPTC7, PRADC1, PRDX6, PRELP, PREX2, PRKACA, PRKAR2A, PRKAR2B, PRKCD, PRKN, PRL, PRMT7, PROCR, PROS1, PROSER2, PRR5L, PRRG1, PRRT4, PRUNE2, PRXL2A, PSMD8, PTCD1, PTGDR, PTGER3, PTGER4, PTH1R, PTK2B, PTPRG, PYGL, PYGM, QDPR, QPCTL, RAB20, RAB7B, RAC3, RAI2, RAMP1, RAMP2, RASD1, RASGRP2, RASL10B, RASL11A, RASL11B, RASSF3, RASSF4, RBM28, RBMXL1, RBP4, RBPMS, RCAN2, RCAN3, RDH13, RDH5, REEP6, REPS2, RETREG1, RETSAT, REV3L, RFTN1, RGCC, RGL3, RILP, RIMS1, RND2, RNF125, RNF144B, RNF150, RNF157, ROCK2, RPL22L1, RPRM, RPS6KL1, RRAGD, RREB1, RTN3, RTN4RL1, RXRA, S100A3, S100A4, S1PR3, SAA1, SALL1, SAMHD1, SASH1, SAT1, SBSPON, SCARA5, SCARB1, SCARB2, SCD, SCFD2, SCML1, SCUBE3, SDHA, SELENBP1, SELENOI, SELENOP, SEMA3G, SEMA5B, SERPINB9, SERPINF1, SFXN5, SGCD, SHCBP1, SHMT1, SIK2, SIM1, SIX2, SLC16A4, SLC16A7, SLC17A7, SLC19A2, SLC19A3, SLC1A3, SLC24A3, SLC25A1, SLC25A10, SLC25A16, SLC25A18, SLC25A19, SLC25A20, SLC25A22, SLC25A35, SLC25A4, SLC25A42, SLC25A51, SLC26A6, SLC27A3, SLC29A1, SLC29A2, SLC2A4, SLC2A6, SLC2A8, SLC31A2, SLC35D1, SLC37A1, SLC37A2, SLC38A4, SLC40A1, SLC44A1, SLC5A3, SLC5A6, SLC67A2, SLC7A10, SLC7A6, SLC9A5, SLC9A6, SMAP2, SMARCD3, SMDT1, SMIM3, SMOC1, SMOC2, SNCG, SNN, SNRNP35, SORBS1, SORBS2, SORT1, SOX5, SPATA9, SPESP1, SPOCD1, SPR, SPRY1, SPRY2, SPRY4, SPTBN1, SQOR, SRCIN1, SRGN, SRPX, SRPX2, SSB, SSH2, STAC3, STAR, STARD9, STAT5A, STBD1, STK17B, STK3, STK32A, STK39, STOM, STON1, STX11, SUOX, SUSD2, SVEP1, SVIL, SYN2, SYNE2, SYNE3, SYNM, SYP, SYPL2, SYT12, TACC2, TACR2, TAMM41, TBC1D4, TCAIM, TCEAL1, TCEAL4, TCF19, TDRKH, TECR, TENT5B, TFEB, TGFBR3, THEM6, THEMIS2, THRSP, TIMP4, TIPARP, TJP2, TLCD2, TLE1, TLN2, TM7SF2, TMBIM1, TMC4, TMC6, TMCC1, TMCO6, TMEM119, TMEM120A, TMEM132C, TMEM135, TMEM150C, TMEM158, TMEM164, TMEM170B, TMEM200B, TMEM253, TMEM37, TMEM53, TMEM63A, TMEM64, TMEM86A, TMEM97, TMT1A, TMT1B, TNFAIP3, TNFAIP8, TNFSF4, TNMD, TNRC6C, TNS1, TNS2, TOB1, TOB2, TOM1L2, TOMM40L, TP53I13, TP53INP2, TPRG1, TRAK2, TRARG1, TRHDE, TRIB2, TRIM35, TRIM67, TRIP13, TRNP1, TRPC6, TRPV2, TSC22D3, TSHR, TSKU, TSPAN14, TSPAN15, TTC38, TTF2, TUBB2A, TXLNG, TYRO3, TYSND1, UBASH3B, UBR3, UHMK1, UNC13A, UNC13B, UNC79, UNG, UQCRC1, UQCRC2, UQCRFS1, USP33, USP53, UTRN, UVRAG, VANGL1, VCAM1, VCL, VIT, VKORC1L1, VSIG10, VSIR, WASF3, WDCP, WDR41, WDR62, WFDC1, WNT11, XG, XRCC3, XYLT1, ZBED3, ZBTB16, ZBTB46, ZCCHC2, ZDHHC3, ZEB1, ZFHX2, ZFP36, ZHX1, ZHX3, ZNF106, ZNF274, ZNF430, ZNF471, ZNF589, ZNF608, ZNF654, ZNF718, ZSCAN22

Column: pone.0163318.s003.xlsx-Day_4_DEX_DEGs_Complete_List-Unnamed_1
Genes (1151): A2M, AACS, ABCA3, ABCC2, ABCD1, ABCD2, ABCG1, ABHD15, ABHD3, ABHD5, ABLIM2, ABLIM3, ACACB, ACADS, ACADSB, ACADVL, ACAN, ACAP3, ACAT2, ACER2, ACER3, ACHE, ACKR2, ACO1, ACO2, ACOT1, ACOT2, ACOT4, ACOT9, ACSF2, ACSL1, ACSL5, ACSM5, ACSS2, ACTG2, ACTN3, ACVR1C, ACVRL1, ACY1, ADAM32, ADAMTS1, ADAMTS15, ADAMTS2, ADAMTS4, ADAMTS9, ADAMTSL4, ADCY6, ADGRL1, ADH1B, ADH1C, ADHFE1, ADIPOQ, ADIRF, ADISSP, ADRA1B, ADRA2A, ADRA2C, AGFG2, AGMAT, AGPAT2, AGT, AIFM1, AIFM2, AK5, AKAP1, AKAP19, AKR1C1, AKR1C2, AKR1C3, ALAS1, ALDH1A1, ALDH1A3, ALDH1L1, ALDH4A1, ALDH6A1, ALDH9A1, ALG10, AMPH, ANG, ANGPT1, ANK3, ANKDD1A, ANKEF1, ANKRD33B, ANKRD35, ANKRD9, ANKS1A, ANO3, ANO4, ANO6, ANOS1, ANXA6, AOC2, AOC3, AOX1, APC, APCDD1, APOB, APOBEC3B, APOD, APOE, AQP1, AQP3, AQP7, AR, ARG2, ARHGAP18, ARHGEF26, ARL6IP5, ARMC12, ARMC8, ARRB1, ASPA, ASPNAT, ATOSA, ATP1B1, ATP5F1A, ATP5F1B, ATP5MC3, ATP5PB, ATP6V1B1, ATP8B3, ATP9A, ATXN7L1, AURKA, AVPR1A, AZGP1, BAG4, BAG5, BAIAP3, BANK1, BBOX1, BCAP31, BCAT2, BCKDHB, BCL2, BCL2L1, BCL2L2, BDH1, BHMT2, BIN3, BLCAP, BLVRB, BOLA3, BORCS6, BPHL, BRI3BP, BST1, BTG1, BTG2, BTN3A2, C12orf75, C14orf180, C19orf12, C1GALT1C1, C1QTNF1, C1orf226, C2CD2, C2orf72, C3orf70, C5AR1, CA2, CA3, CA5B, CABYR, CACHD1, CALCRL, CALM1, CAMK1, CAMKMT, CAPG, CASP1, CASP7, CASZ1, CAT, CAV1, CAV2, CAVIN2, CCBE1, CCDC107, CCDC121, CCDC69, CCDC78, CCDC85A, CCDC88A, CCNB1, CCND3, CCNH, CD163, CD302, CD36, CD46, CD82, CDC20, CDC42EP4, CDC45, CDH20, CDHR1, CDHR3, CDKN2C, CDO1, CDYL2, CEBPA, CENPP, CEP44, CFD, CFLAR, CHAC2, CHCHD10, CHCHD7, CHKA, CHL1, CHP1, CHRDL1, CHST2, CHST3, CHST7, CIDEC, CILP, CITED1, CITED4, CKB, CKMT1B, CKMT2, CLDN15, CLIC6, CLMN, CLPB, CLSTN2, CLTCL1, CLUH, CLYBL, CNKSR3, CNR1, CNTFR, CNTNAP4, COBLL1, COL23A1, COLEC11, COQ3, CORIN, CORO6, CORO7, COX14, COX7A1, COX7B, COXFA4, CPED1, CPM, CRACR2B, CRELD1, CRYAB, CS, CSAD, CSF1, CSPG4, CTDSPL, CTSC, CTSS, CUTC, CX3CL1, CXCL1, CXCL14, CXCL5, CXCL8, CYB5A, CYB5R3, CYC1, CYCS, CYP4X1, CYP7B1, CYRIB, CYTH3, DAAM2, DBI, DCUN1D3, DCXR, DDIT4L, DDT, DENND11, DENND3, DGAT1, DGAT2, DGCR6, DHCR24, DHDDS, DHODH, DHRS11, DHTKD1, DIXDC1, DKK1, DLAT, DLD, DLL1, DMAC1, DMD, DNAJB4, DNER, DNMBP, DOCK11, DOCK8, DOLPP1, DPF3, DPM3, DPT, DRC12, DSEL, DTX1, DUSP1, DUSP3, DUSP4, DUSP6, E2F8, EBF1, EBP, ECHDC1, ECHDC3, EDEM2, EDN1, EDNRA, EDNRB, EEPD1, EFNA5, EFNB1, EGFLAM, EGR1, EGR3, EHHADH, EIF4EBP2, ELAC2, ELAPOR2, ELF1, ELOVL1, ELOVL3, ELOVL5, ELOVL6, EML2, EML6, ENDOD1, ENGASE, ENPP1, ENPP5, EPB41L3, EPHA4, EPHB6, EPHX1, EPN2, ERAP2, ERRFI1, ESPL1, ESRRA, ESYT1, ETFA, ETFB, ETFDH, ETV1, ETV3, EYA2, F10, F11R, F2R, FAAH, FABP4, FABP5, FADS1, FADS2, FADS3, FAHD2A, FAHD2B, FAIM, FAM149A, FAM185A, FAM199X, FAM241A, FAM47E-STBD1, FAM53B, FAM89A, FAR2, FASN, FASTKD5, FAT4, FBN2, FBXL15, FBXL16, FBXO33, FCHO1, FCRLB, FDPS, FERMT1, FGD4, FGF13, FH, FHL1, FHOD1, FITM2, FKBP1A, FKBP5, FLVCR2, FMO2, FN1, FN3K, FNDC4, FOXN2, FOXO1, FOXRED1, FPR1, FRMD4A, FRMD8, FRZB, FURIN, FXYD1, FZD4, FZD5, G0S2, GAL, GALNT15, GALNT17, GAREM1, GAS2L3, GBE1, GCDH, GCLC, GCSH, GFOD1, GGT5, GHR, GINS2, GIPR, GJA5, GLA, GLCCI1, GLI4, GLIS1, GLUD2, GLUL, GLYCTK, GMPR, GNG2, GPAM, GPAT2, GPATCH11, GPBAR1, GPC4, GPD1, GPD1L, GPR150, GPR63, GPRC5B, GPT, GPT2, GPX3, GREB1L, GRK3, GRK5, GSN, GYG2, GYPE, H2AJ, H2BC21, HAAO, HACD1, HACD2, HADH, HADHA, HADHB, HAPLN3, HCAR1, HCAR2, HEBP2, HECW1, HERC3, HES4, HIGD1A, HIPK2, HIVEP3, HK2, HLA-DMA, HMCES, HMCN2, HMGCR, HMGCS1, HMOX2, HOOK3, HOXC12, HOXC13, HP, HS3ST2, HS3ST3B1, HSD11B1, HSD17B1, HSD17B12, HSD17B4, HSD17B7, HSD3B7, HSDL2, HSPA12A, HSPA1B, HSPA2, HSPB1, HSPB7, HYAL1, ID4, IDH1, IDH2, IDI1, IFI6, IGFBP2, IHO1, IKZF2, IL16, IL17RC, IL17RE, IL33R, IL6R, IL7R, IMMT, IMPA1, IMPDH1, INAFM2, INF2, ING2, INHBB, INPP4B, INPP5K, INSIG1, IRAG1, IRAK2, IRAK3, ISOC1, ITGA10, ITGA6, ITGA7, ITGA9, ITGB8, ITIH1, ITIH3, ITIH5, ITPK1, ITPKC, IZUMO4, JAG1, JAK2, JARID2, JUP, KANK1, KAT2B, KAZN, KCNAB1, KCNB1, KCNIP2, KCNK3, KCNK6, KCNMB3, KCNS2, KIAA0040, KIF11, KIF5B, KIF7, KIFC2, KLB, KLF13, KLF15, KLF6, KLF8, KLHDC8B, KLHL23, L2HGDH, LAIR1, LAMA3, LAMB1, LARS2, LBH, LCORL, LDHD, LEP, LETM1, LFNG, LGALS12, LGI4, LIAS, LIPE, LMF1, LMO3, LMO7, LMOD1, LNPEP, LPCAT3, LPIN3, LPL, LRIG1, LRR1, LRRC4, LRRC8B, LRRN3, LRRN4CL, LSR, LSS, LVRN, LYPLAL1, LYRM7, LYSMD4, MACIR, MACROD2, MAF, MAN2A2, MANEA, MAOA, MAOB, MAP1LC3A, MAP2, MAP2K6, MAP7D1, MAPK10, MARK1, MARS2, MAST4, MATN2, MCAM, MCCC1, MCM5, MCRIP2, MCTP1, MDH1, ME3, MEF2C, MEGF9, MELK, MEMO1, MEOX2, MESP1, METTL3, MFGE8, MGAT3, MGAT5B, MGLL, MGST1, MGST3, MINDY1, MITF, MKNK2, MLX, MLXIPL, MLYCD, MMAB, MMACHC, MMD, MMP15, MMP19, MOB3B, MOB3C, MOCS1, MPC1, MPP3, MRAP, MRPL12, MRPL34, MRTFB, MSI2, MT1A, MT1X, MT2A, MTARC1, MTARC2, MTFP1, MTHFD1, MTMR10, MTMR11, MTMR12, MTMR4, MTSS1, MVD, MVK, MYCBP, MYCBP2, MYH11, MYH14, MYH3, MYLIP, MYLK, MYOM1, MYORG, MYZAP, NANP, NAPEPLD, NAPRT, NAV2, NAV3, NBEAL2, NDRG2, NDUFAB1, NDUFAF4, NDUFV1, NEDD9, NEFL, NEURL1B, NHSL2, NIPAL2, NKD1, NMUR1, NNAT, NNT, NOG, NOL3, NOTCH1, NOTCH3, NPR1, NPR3, NR1H3, NR2F1, NRCAM, NRN1, NRP2, NSDHL, NT5DC3, NT5E, NTRK2, NUBPL, NUDT13, NUDT16, NUDT7, NUDT8, NXPH3, OAS1, OASL, OLFML2A, OPRL1, OSBPL1A, OSGIN1, OSR2, OTUB2, OTUD3, OXCT1, PAG1, PAIP2B, PALLD, PALMD, PANK1, PAPLN, PAQR4, PARD3B, PARM1, PBK, PC, PCCA, PCDH7, PCDH9, PCK1, PCOLCE2, PCSK9, PCYT2, PDE12, PDE2A, PDE3B, PDE8B, PDHA1, PDK4, PDLIM1, PDP2, PDSS1, PDXK, PDZD2, PDZD7, PECR, PEMT, PENK, PER1, PFKFB3, PGAM5, PHLDA2, PHLDB1, PHOSPHO2, PIK3C2B, PIK3R1, PIM3, PISD, PKMYT1, PKN3, PKP2, PLA2G4A, PLAAT3, PLAAT5, PLAC9, PLAG1, PLCXD1, PLCXD2, PLCXD3, PLEKHA7, PLEKHG2, PLEKHG3, PLEKHG6, PLEKHH1, PLEKHO2, PLIN1, PLIN4, PLIN5, PLPP1, PLXNA4, PLXND1, PM20D1, PMEL, PMVK, PNPLA2, PNPLA3, POC1B, PODXL2, POLR1F, POLR3K, PPA1, PPARG, PPARGC1A, PPARGC1B, PPCDC, PPIF, PPIP5K1, PPM1B, PPM1J, PPM1K, PPP1R12B, PPP1R14A, PPP1R1A, PPP1R1B, PPP1R21, PPP2R1B, PPP2R5A, PPTC7, PRADC1, PRDX6, PRELP, PREX2, PRKACA, PRKAR2A, PRKAR2B, PRKCD, PRKN, PRL, PRMT7, PROCR, PROS1, PROSER2, PRR5L, PRRG1, PRRT4, PRUNE2, PRXL2A, PSMD8, PTCD1, PTGDR, PTGER3, PTGER4, PTH1R, PTK2B, PTPRG, PYGL, PYGM, QDPR, QPCTL, RAB20, RAB7B, RAC3, RAI2, RAMP1, RAMP2, RASD1, RASGRP2, RASL10B, RASL11A, RASL11B, RASSF3, RASSF4, RBM28, RBMXL1, RBP4, RBPMS, RCAN2, RCAN3, RDH13, RDH5, REEP6, REPS2, RETREG1, RETSAT, REV3L, RFTN1, RGCC, RGL3, RILP, RIMS1, RND2, RNF125, RNF144B, RNF150, RNF157, ROCK2, RPL22L1, RPRM, RPS6KL1, RRAGD, RREB1, RTN3, RTN4RL1, RXRA, S100A3, S100A4, S1PR3, SAA1, SALL1, SAMHD1, SASH1, SAT1, SBSPON, SCARA5, SCARB1, SCARB2, SCD, SCFD2, SCML1, SCUBE3, SDHA, SELENBP1, SELENOI, SELENOP, SEMA3G, SEMA5B, SERPINB9, SERPINF1, SFXN5, SGCD, SHCBP1, SHMT1, SIK2, SIM1, SIX2, SLC16A4, SLC16A7, SLC17A7, SLC19A2, SLC19A3, SLC1A3, SLC24A3, SLC25A1, SLC25A10, SLC25A16, SLC25A18, SLC25A19, SLC25A20, SLC25A22, SLC25A35, SLC25A4, SLC25A42, SLC25A51, SLC26A6, SLC27A3, SLC29A1, SLC29A2, SLC2A4, SLC2A6, SLC2A8, SLC31A2, SLC35D1, SLC37A1, SLC37A2, SLC38A4, SLC40A1, SLC44A1, SLC5A3, SLC5A6, SLC67A2, SLC7A10, SLC7A6, SLC9A5, SLC9A6, SMAP2, SMARCD3, SMDT1, SMIM3, SMOC1, SMOC2, SNCG, SNN, SNRNP35, SORBS1, SORBS2, SORT1, SOX5, SPATA9, SPESP1, SPOCD1, SPR, SPRY1, SPRY2, SPRY4, SPTBN1, SQOR, SRCIN1, SRGN, SRPX, SRPX2, SSB, SSH2, STAC3, STAR, STARD9, STAT5A, STK17B, STK3, STK32A, STK39, STOM, STON1, STX11, SUOX, SUSD2, SVEP1, SVIL, SYN2, SYNE2, SYNE3, SYNM, SYP, SYPL2, SYT12, TACC2, TACR2, TAMM41, TBC1D4, TCAIM, TCEAL1, TCEAL4, TCF19, TDRKH, TECR, TENT5B, TFEB, TGFBR3, THEM6, THEMIS2, THRSP, TIMP4, TIPARP, TJP2, TLCD2, TLE1, TLN2, TM7SF2, TMBIM1, TMC4, TMC6, TMCC1, TMCO6, TMEM119, TMEM120A, TMEM132C, TMEM135, TMEM150C, TMEM158, TMEM164, TMEM170B, TMEM200B, TMEM253, TMEM37, TMEM53, TMEM63A, TMEM64, TMEM86A, TMEM97, TMT1A, TMT1B, TNFAIP3, TNFAIP8, TNFSF4, TNMD, TNRC6C, TNS1, TNS2, TOB1, TOB2, TOM1L2, TOMM40L, TP53I13, TP53INP2, TPRG1, TRAK2, TRARG1, TRHDE, TRIB2, TRIM35, TRIM67, TRIP13, TRNP1, TRPC6, TRPV2, TSC22D3, TSHR, TSKU, TSPAN14, TSPAN15, TTC38, TTF2, TUBB2A, TXLNG, TYRO3, TYSND1, UBASH3B, UBR3, UHMK1, UNC13A, UNC13B, UNC79, UNG, UQCRC1, UQCRC2, UQCRFS1, USP33, USP53, UTRN, UVRAG, VANGL1, VCAM1, VCL, VIT, VKORC1L1, VSIG10, VSIR, WASF3, WDCP, WDR41, WDR62, WFDC1, WNT11, XG, XRCC3, XYLT1, ZBED3, ZBTB16, ZBTB46, ZCCHC2, ZDHHC3, ZEB1, ZFHX2, ZFP36, ZHX1, ZHX3, ZNF106, ZNF274, ZNF430, ZNF471, ZNF589, ZNF608, ZNF654, ZNF718, ZSCAN22
